Paper: PMC12092585 (part 1 of 2)
Gene lists read by software from the paper's tables and supplementary files (Rummagene). Names were converted to human gene symbols, whatever the organism studied; row order is not kept.

Column: 41467_2025_59381_MOESM3_ESM.xlsx-sgCtrl_vs_sgASH1L_2-Unnamed_8
Genes (2031): SLC67A1 PSORS1C1 PSMB8 SIRPB2 DAB1 SYT7 AK5 SERINC5 MDFI ADAMTSL4 ALDH1A3 BCAR3 HYLS1 LPAR1 PCDH15 DPP7 TES PCSK1 SYTL2 IFIH1 TNFRSF12A CCDC9B CCND2 TSNAXIP1 B3GALT1 DYNLT3 SCNN1B PROSER2 ARL9 SOWAHD GALNT14 LPAR2 ZNF33A CDX2 MMP2 GPR146 SUSD3 CITED1 MB21D2 PTBP2 ZNF521 GNG11 TCN1 DHRS3 GRM4 SBK3 HSPA1A BIRC3 C6orf132 SPTBN4 ERAP1 TOGARAM2 CCDC3 OAF WNT4 TNS2 LCN15 GNPDA2 SNX14 SLC22A31 CXCL6 FRRS1 TCIRG1 FER1L6 FAM24B ATF5 BCL9L PLCXD3 KLHL30 SIGLEC15 CNTNAP3B IGFN1 ARHGEF5 SYTL3 COXFA4L2 SYK PHYHIP NAGS ANKS1B RCN3 SPATS2L C10orf90 SCARA3 LAMA1 RAET1E ABLIM3 DDX60 ZNF365 HEPHL1 NHLRC1 KLHL3 SIX3 HOXB13 HAS2 KRT80 DIRAS1 SLC6A17 SYNDIG1 ZNF428 TMSB15A PXN FREM1 SOWAHC MET TXNRD1 SPOCD1 KIF26A FMN1 THSD4 BCL3 RERG FAM131B STX1A OLFML3 MNMIP1 RGS17 GLIPR1 GRIA3 S100A3 ANO4 PRRG4 RBP4 LPAR5 TMEM238 RBFOX3 IRF2BPL BARX2 DSC2 POPDC2 NTNG1 DPP4 ZNF311 NLGN3 TPK1 VASN TOR4A RCBTB2 DCBLD2 ZNF525 QRFPR FAM20C CCN4 EYA2 STXBP5 OR1F1 IQCJ-SCHIP1 HBQ1 ALDH3B1 DCLK3 NPEPL1 THPO IL17RC SLC22A1 BLACAT1 ADAM19 FAM162A LSAMP ACSL5 CLIC2 CHGA PCDH12 FABP4 ADAM12 PKP1 SPAG4 B3GNT5 CNTNAP2 LARGE1 TRIM67 IL37 PTPN2 GRIN1 ZNF860 SERPINB8 PARP12 HSF1 NPNT ITGA6 RARG PAX9 SPTSSB ITPRIPL2 TXK YAP1 CCNJL ESYT3 LAMB3 PAX2 CTSS MYOM3 NETO1 CRYGD CACNA1C SRC SPNS2 GAS1 NTRK1 CYBA HMSD TNFRSF14 SYCE1L ZNF462 GALNT9 CCDC160 COL18A1 TMT1B GFRA1 SLC12A6 ARHGAP25 GBE1 PTPRU LIPH SGK1 OAS2 USHBP1 PCDHB15 SYNJ2 SAMTOR CLDND2 LPIN2 CCN1 OSGIN1 NWD1 PCDHB14 AKR1B1 PC GLIS1 P2RY1 KIF14 IFI16 FAM43B OPLAH CYP4X1 EN2 ADGRF4 CNKSR1 ELAVL2 ELFN2 TGFB1I1 PNMA6A ANGPTL4 HECW1 STAC ELK4 PRSS3 ANGPTL2 SFXN3 SPMIP8 NDRG1 CLMP PAQR5 HSH2D FCGR2A SLC4A8 PTPRE CSF3 CHP2 POLR3G CPA4 IER3 CCNA1 LAMC2 RP1 HOXC11 HMGA1 CHODL DDIT3 LCP1 MAFB SLCO4A1 PITX3 TUBA4A SULT1C2 GIMAP2 TTLL6 CIART KIAA0040 TMEM156 ACER3 SLC4A7 EVA1C MGLL TLR4 OLFM1 PCDHGC5 SRPX CCIN CHRNA4 ANPEP MAMLD1 NALF2 SOCS3 TAFA3 MMRN2 PPP4R4 TMC5 SHANK1 BMP7 MPV17L TTC6 ISM2 KIT ONECUT3 UBE2QL1 RNF208 MOSMO TOX3 HDAC9 SLC47A1 SCNN1A TICAM1 ITK CPED1 FGD3 ANXA2R ASTN1 CRIP2 EHF ADD2 SEMA4B ZDHHC21 PAMR1 S100A6 CPLX1 VSTM2B NRP1 ZNF385C ABCA13 FOXA1 GORAB OASL MIX23 MCTP1 GBP5 STK38L ZBTB7C GSKIP RAP1GAP2 IL32 ZNF665 JAG1 SH3BGRL3 MUC13 SERPINB2 TFEC DUSP6 BAG3 CRYBG1 KRT17 WT1 TNFRSF25 FGFBP3 PALMD CNTFR LRP12 SNAI1 CENPV FBXO32 TCP11 CBLN1 TGFBR3L FABP6 SLFN5 P4HA1 RNF39 GHDC TMEM92 HMX1 GPR87 LRG1 NOS3 AMH SLC52A3 EPS8L2 DHRS9 PCDHA4 TMEM229A ITGB4 CHML NAALADL2 KCNQ1 C6orf141 GALNTL6 TRPM2 SMOX PNPLA4 RAB27B TLR6 LYPD3 KLF4 AHNAK ULBP1 MS4A7 C5 SDR16C5 POLD4 BTC SQSTM1 SORBS2 F2RL1 TUT7 HES7 ADRA1B KPNA7 GRIA4 PCSK9 SERPINB5 ARSJ C17orf67 SYT3 KAZN S100A2 DNAH5 NAMPT EMX1 EPHA1 CASP4 LMNA AIDA ARID5B ARL14 METTL18 SMTN SALL3 KRT37 LGALS3BP MYADM ARTN B3GALNT1 DNAH2 IL7R MYZAP RBM47 NKAIN3 LIMCH1 STK32A CHD5 HCN2 BNIP3 TUBB8 PSMB9 SMPD3 ITGBL1 C6orf58 CAPN2 TMEM45A PARP9 MATK ZNF385D NAV2 DLG5 RHBDL2 SLC9A9 TMEM184A RIPOR3 F8A1 MEGF11 JPH2 FERMT1 FADS2 LCN2 AMACR TSPAN5 RLBP1 KCNK10 POFUT4 HBZ GPR3 CTSC TGFBI CRYZ SNAP25 NTSR1 SCRT1 CIDEC ITGA5 LMO1 PAPPA2 FNDC3B CD86 ZNF597 VNN2 OR2W3 PATE2 NXF3 SERPINA1 C1orf94 ADO GPR19 FAM111B MALL VAMP4 VSIG1 SEMA6D IZUMO1 CARD6 GCOM1 MARCKS ABCC3 FAM111A LUZP2 NPIPB2 OPRD1 SPIRE1 AOX1 PDE7B ABCA10 NLRC4 FGFBP1 ATP8B3 TNS3 PLA1A AMIGO2 NIBAN2 PEAR1 NEGR1 UTF1 PLA2R1 SHC4 CYYR1 ARHGAP42 PGCKA1 GRPR RIN1 RAI14 TENM4 CFAP91 NPR3 RAB19 ADGRB1 ANXA3 HOXB9 THBS1 ST3GAL1 SCG3 PGR PLS1 ABHD4 CD9 RAB39B TNFRSF10A CD109 THNSL2 SLC35F5 AMN DUSP5 ALDH16A1 CABLES1 PDGFA DLGAP4 TUNAR CYTH4 GAS2 CEND1 AKAP12 HHLA1 PCYT1B PCDHA5 TMEM40 APOL1 ZNF600 NAP1L3 IRF2 FXR1 APCDD1L ELF3 CBFA2T3 HCN4 ANXA11 PRKAG2 CDH4 LPAR6 LDB2 ADGRE5 H2BC8 S100P CCDC73 AXL DNAH12 LRATD2 TMEM132E SVIL GALNT6 ADK LFNG TRANK1 CLDN14 GAB3 CARNS1 CHRDL1 ZCCHC18 FBLL1 ARHGAP20 TGFB2 ZYX RASA1 ENTREP1 CCL28 TMEM158 ID2 RTN4RL1 CSAG1 TNFAIP3 TCEAL8 ZBTB1 SLC12A8 ETV6 KRT86 UBE2L6 SYT2 ARHGDIB KCNN2 MYL9 UBE2H RBP7 ROS1 MAP3K12 PDZK1IP1 PPP1R16B MPZL3 CTNND2 ARMCX4 KCNK2 POU3F1 FCHO1 IGSF21 RASSF8 NEURL3 DIP2B MAGEA3 MVP GABRB2 LRMDA CDKL1 IER2 PLD5 IL6ST FTH1 MARCHF1 COL26A1 FAR2 TGFB3 CD40 MSANTD2 CMPK2 EPHB1 GSTT2B DUSP4 LIN7A NXN IFIT3 GPR132 PLAAT1 C16orf95 CD24 MAGEA10 MAP7D2 ALDOC RAP1B HBEGF ATP10B ETV4 FES PHEX PRDM13 RPL3L PIP5K1B CA6 FOXN4 H2AC8 CCN3 ADCY7 OAS1 PCDHB2 SYT9 MX1 ALX4 IRF7 COL5A2 NONO ESPNL BEX4 SHISA4 PGAP4 PCDHGB7 KCNS3 ANXA10 IL13RA2 GEM ZNF586 NKAIN1 DKK1 TACC2 PRNP LPIN1 EPHA2 ARAP3 LGALS8 ZNF229 HSPG2 CYP26A1 RHOJ IRS1 GSG1L SLC7A3 LETM2 RHOF BCL11B TMPRSS15 ZMAT4 PIK3R3 AKR1C3 MMP13 FRMD3 LOXL2 BEX2 GLIS3 LGALS1 H3C3 MADCAM1 MAP2 LIF SH2D4A EBF1 ADTRP CNTNAP3 APLN ETS1 DPY19L2 GRIK4 TMEM270 SPSB1 UPP1 SLC35F3 GBP2 CGREF1 EHBP1L1 PCED1B ERFL SORL1 GATA2 GRIK2 REEP3 SLC25A37 IL7 NDUFB5 RCOR1 PLEKHA6 CLDN23 PCDHB9 AGTR1 PDE2A ITPRID2 KCNC1 MGST1 GABBR2 CD6 NELL1 HEYL SPDEF PRAC1 HIF1A SACK1H IL33 ADAMTS3 PLP2 IFI35 FSTL1 TACC1 HK2 SREBF1 TGM2 IL22RA1 MGMT PGM5 CA8 RIOX1 EFNA1 CXCL1 KCND3 SOD2 HS3ST5 KCNAB2 SDC1 GAS7 ACOT4 MMP10 MAF EDIL3 CSMD2 ADRB2 ACOD1 P4HTM PHACTR3 ARHGAP45 MYO1E ESM1 CENPL TRNP1 TBL1XR1 CHMP4C FRMD1 CCDC82 SAMD9 C1QTNF1 TJP2 ZNF726 APOBEC3H MMP24 HIF3A DEPP1 ASPH HERC4 ZFPM2 PHLDA2 CTDSPL MXRA8 F8A3 FAM174B CKB TNFRSF18 TMEM154 BOK RPRM TMEM100 ODAD1 NRROS DGKG RBM43 NEXMIF SOX8 NPAS2 ARRDC3 FCRLA PDE9A CD70 BRSK2 ZNF91 FGF13 C1orf116 CPA6 ARSD TMEM37 VSIR EVA1A ZG16B CFI TRIB3 DTX4 RICTOR SEMA4D UNC5D BANK1 COTL1 PRLR TMC7 NCF2 TLR2 OR2B6 FGF1 PLEK2 ZNF544 SYP KRT32 LINGO1 EBI3 MDGA2 SHC3 PDE1B CEBPD PTPN6 SGO2 DENND2D RASL10B MSANTD3 PPP1R3G TMPRSS9 H2BC9 AR DRAXIN RRAS GRID2 ALK ZIK1 ARSI MBP TMEM200C MAML2 SMIM10 LAT2 KRT7 BMP3 MEST CDYL2 TNS4 DGAT1 HUNK TMSB4X SEH1L DAP EREG EVPL ABI3BP CENPVL3 INSYN2B ALCAM TMEM253 CPNE7 PLSCR4 NFKBIA TMPRSS13 MUC1 SYNE3 ARHGEF19 CDH1 MIMS1 CACNA2D3 TMEM198 GSDMD SLC5A5 FLI1 SYNPO ADCYAP1R1 TNFRSF9 CA2 PRR15 TCP11L2 BNIP3L CHST4 DNER TMC1 CASP1 OSR1 FANCF ZNF467 NALCN UGT2B4 MYLK ADRA2C ADPRH CYP27C1 CPZ HCLS1 ANKFN1 CLDN3 SCEL CCDC149 PLA2G7 FCRLB ZNF846 KCNH2 LRRC15 GASK1A KRT19 GPR78 LRRC4 RSPO4 RFLNB NTRK3 TNFAIP6 SOCS1 APC2 HOXB6 ZMIZ1 GLRX TMEM178B BNC2 TAPBP TWF1 KRT75 MRPL47 PTGER1 HSD17B2 CIMAP1D MPRIP PDLIM4 ADGRE2 KLHL5 IL11 SLC16A3 GRAMD1B ANTXR2 ASB9 DGAT2 ZNF827 YES1 CXCL2 VPS13A GPER1 SMIM3 CD58 ZNF83 DDN KLHL35 PPL CLCN1 KIAA1217 SLC45A1 TWIST2 CAV2 CD101 CIMAP1B CAV1 TPD52 TMEM121B GPRC5A TMEM171 LRRC56 HRH2 NFIX GALNT16 PTGFR TUBAL3 CSKMT MAP4K4 ADAMTS17 CDCP1 TAF1A HOGA1 SMIM31 SFRP1 SEPTIN1 TSPAN11 S100A16 IRAK2 LAD1 TBC1D8 BIK B3GAT1 PDZD4 INHBA SPRED1 NT5E SCN8A GOLPH3L G2E3 LPP NTRK2 ZSCAN18 ARHGEF16 FRMD4B XYLT1 CRLF1 F3 SACK1A AREG RAB32 ITGA2 FAM114A1 FAM20A LRRC7 PRKCQ CDH6 TTN SCNN1G TRIM22 EXPH5 STX1B TRIM58 SRPX2 DOCK2 CALB1 AP3B2 SHFL DLGAP3 PER3 BDKRB1 HES5 COL17A1 SFRP5 ITM2A FAM167B OLIG1 ENTREP2 C19orf38 SH3TC2 TFR2 PLOD2 TNFRSF21 HENMT1 POU2F3 ERGIC2 EPOR TNS1 SLC35D2 NELL2 DDX4 EFHD2 KLHL24 ADGRG1 ANK3 S100A11 ELMOD1 C13orf46 NOX5 RAB22A SLC16A9 SEC24C PTPRN2 JUNB CCNYL1 ECM1 WNT7B CLIC3 DPYSL3 ZNF217 MAFF PIWIL2 TRIM38 GRIP2 SPSB4 SLITRK4 GSTO2 KRT15 PCDHAC2 KCTD14 SHISA8 ST6GAL1 SHROOM2 RIMS4 CBR3 FSCN1 ACSS2 KCNQ2 POTEB3 IGSF1 CEP70 TCF24 TBXAS1 ARHGEF28 NOS2 PLEKHN1 FOXO6 EFHC2 ZC3H12B FUT9 PINLYP RAB38 BDKRB2 IL17RE TFF1 SH2D3A PRRX2 RAB9B PDGFRB CEMIP DNAAF11 C2CD2 ACOX2 CLDN7 ZNF469 CCL24 SP8 TUBB3 FAM110C PARP14 BEST3 MUC2 XDH GSAP TMEM229B PTGER4 SLC35F2 YY2 LURAP1L MASP1 ERVMER34-1 SGPP2 ZNF785 FGFR3 KAT2A EPM2AIP1 ANXA1 FOSL1 UNC5A HNMT TMEM140 PDCD10 ZNF141 BCL6B DLX5 FKBP11 CCL26 H2BC26 UHRF2 GJD3 IGFBP2 SLPI GPNMB CGAS PRAG1 HSPBAP1 HPSE PTK2B EPHB6 ARMCX6 USH2A SLC13A5 PKIA SBK2 STPG4 STMN3 SCN2B LPXN DDX60L AHNAK2 CD55 NOTCH2NLA FSTL4 CCDC50 PEX5L TNIP1 KCNQ3 GNAL IL18 KRT8 GADD45G CES3 TFPI ACMSD EGF CAPN5 CCN2 KISS1R TRABD2A PLEKHA2 PSME2 CERS4 MYH15 TREX2 ARRDC2 PLIN2 C3 RASSF6 LINGO3 ENKD1 SFN MLH3 GMIP SLC6A11 NLRP11 GPR135 FANK1 TRPV4 GCNT2 SNAI2 ZNF700 ESPN SYT11 DSTN PPP2R2B DENND2A PDGFD MYG1 AKR7A3 CDC50B OAS3 FOXF1 MAGEA12 GUCY1A1 CA14 FBXO43 ASCL5 IQANK1 SLC49A3 EPB41L3 CAMK2N2 PID1 ADM2 HRH1 H2AC25 HSPA6 SEMA7A HR SLC25A48 TM4SF19 CDH11 DRAM1 OR8G5 FUT8 PPP1R18 PRCD NEDD4L GJB3 CDH22 GK PLIN4 JPH3 HNF1B ADAMTSL1 SHISA3 MST1R JMJD1C NPTX1 SOX3 P2RX7 NRIP1 COL1A2 MTNR1A CSF2 ABCC9 ACP7 NCEH1 PECAM1 EFEMP2 FAT3 C6orf118 SNX19 BCL2L2 HS3ST1 NSUN7 MPP1 ARHGAP6 BARHL2 GALNT4 KCNA2 PI3 PDZRN3 HAPLN2 MAGEH1 SMTNL2 ANKRD12 INHBB RAB20 C16orf86 ATP6V0A4 PTGES DHRS2 DAAM2 STYK1 FERMT2 MT2A RHBDL1 IGFBP4 SPATA12 CDH3 NEUROG2 GRB7 SOX9 CDH23 LDLRAD4 ROBO4 EGR2 CYB5R2 HKDC1 CP ZNF222 CATSPER1 ZNF558 DCUN1D1 H2AC13 SCUBE3 RAET1L KRT81 SCN5A SLC25A21 MILR1 CTNNA3 GPR158 CNNM1 NFKBIZ OCIAD2 PCDH8 FOXL1 KIF1A NAALAD2 PLPPR5 VCL APBA1 CDKN2B B3GALT5 ZDHHC22 HPGD PPP2R2C SP100 ILDR1 PCDHA13 ADAMTS5 ITPKB SELL HTR7 MYOM1 ID1 PCDHA12 ITPR3 B4GALT6 PSMG2 NRG3 PGBD5 HRCT1 TUB CTHRC1 MIPOL1 ARHGDIG PRR35 NRBF2 SDSL TNK1 PNPLA6 AFF2 SULF2 NAPSA F11R TMEM179 CA12 ESRP1 IQCJ MLKL PCDHAC1 WFDC3 ZNF160 GGN SLC24A4 AMPD3 AP3M1 WNT7A ARPP21 LAYN ID4 PALM2AKAP2 HAS3 FBXO27 ZC3H12C LIPG CCDC88A LRP3 VWA7 C5orf46 FLT4 IGFBP6 FYB1 UBA7 ANXA2 TNFSF13 GLA TSPEAR B3GNT7 IRX6 SNTB1 TFCP2 MSRA NRG2 NFIB FBXL16 ATP6V0D2 LRRC10B DACH2 CUX2 BMERB1 PYGB SPON1 LY96 CDA AP1M2 KCNN4 IL31RA CACNA1A ESRRB TNC RHOD CD59 FAM107A STBD1 SLC7A8 PLAU FABP5 CCND1 DGKA TENM1 SMIM24 SP140L BCO2 REN MMRN1 KY CAMK2G ABCD1 ETV5 RAB17 TNFSF12 PIK3CA EDEM1 HSD17B1 RGS7 PAX8 PRR19 KCNK1 TM4SF1 VEGFC CD1D COL13A1 GPSM3 VEPH1 ITGA3 KCNQ4 ZNF804A TRIM31 LAMA4 CCDC68 GNG4 GSPT2 COL4A4 TLR3 GPR50 ARHGEF35 NECTIN1 CLIP2 RIN2 B3GALT4 ADGRE1 NDP PTF1A RASIP1 RTL9 RGMA MCF2L2 MLPH GAS2L1 GJA1 GBP3 BEST1 ADGRF1 ZNF610 SERPIND1 CFAP65 SDC4 G0S2 KCNH8 LNX1 SPRED3 LYPD5 INAVA DUSP2 PEG10 DLX3 NPTX2 POPDC3 PTGR1 RASSF4 BMAL2 RNF24 LYSMD2 PYROXD1 PPEF1 NAV3 SHC1 CCDC141 GPAT3 MYOF CRYGS IGF2 KCNK6 ZNF331 HES6 TRIM47 EEF1AKMT3 CEP126 ARHGAP31 ICAM3 ROR2 ZNF599 TGFA TPBGL BCAN KCNMB3 SIDT1 TNFRSF1A ACTL6A ZNF532 TDRP PFN2 FBXO6 CACNA1S HTR6 MAPK11 NKX1-2 SOX7 CYP27B1 CCRL2 DRAP1 TMEM132A FN3K TRHDE NFKB1 WNK4 SH3TC1 SLCO1B3 NEFM CCDC80 IGFBP5 ARID3C FBXO45 KCNK3 NPW CLEC11A TRAF3 SMIM10L2B PLEKHG5 NOG MRPS35 RINL GABRG3 PDE3A RPH3AL LAMP3 COL4A3 UTS2 PTPN12 VSIG10L KYNU CLCF1 AHSG BHLHE40 BEX3 CD33 NQO1 ALDH1L2 JAKMIP3 SPRY4 CCDC89 SPINT1 PRRT4 IGSF9 SLIT1 POU2F2 APOD P2RX5 REEP2 SCARA5 ARHGAP5 SMAD3 KCNK9 DAB2 MMP1 LDLR C1RL KCNK7 CTSZ IFI44 MMP15 PTK6 ACSM3 SLC22A3 SYT17 BHLHA15 S100A13 S100A14 IFITM3 TCAF2 CXCR5 CREG2 FZD4 DPEP1 ARHGAP29 SLC16A2 SAMD9L FRMPD3 BCL2L1 CARMIL3 AQP8 ZNF441 KLRG2 SRPK3 PRDM8 S100A9 ADM ZNF256 MTMR8 TSPAN8 ZCCHC24 ANKRD22 SIRPB1 FCGBP OR2L2 SLC68A1 UTS2B LTBR CLCA2 ATP13A3 TPBG DMRTA1 IRX4 GPRC5C PLAUR NMI ANO9 ZNF671 FMNL1 KAT6B RASGRF2 GJB2 F2RL2 MAL2 APOL6 CACNA1B IL20RA RUNX3 TAGLN3 NSG1 ARHGAP28 ACHE LBX1 TMEM200B WWTR1 FEZF1 WNT3A NIPAL4 CEACAM1 GCNT3 PLEKHH2 RUBCNL PSMD5 TCEA3 ASB2 DCUN1D3 DERL3 ABHD8 DNAJA4 ASAH2B DTX1 MYO7B MYO9B ADIRF RAC2 NAPEPLD SHISA7 PSMB10 ETV1 SH2D1B CRABP2 NPR2 MIER2 ATL3 PLCE1 AIFM2 SSTR5 PDLIM5 SAMD5 PSD4 TIMP4 FIGNL2 TESC ATP6V1E2 DECR1 AGMAT PDZD2 ANKLE1 CLEC2B EMP1 ANGPTL6 ZCCHC12 MYCN CRACR2A FAM163B ZNF808 SYTL4 ABHD12B TNNT1 NCK1 LRRK1 LRAT DSEL VSTM5 TACSTD2 SMIM38 MBNL1 WNT9A SLC9A2 RUNX1 LGALS3 MSN ANKRD37 MMP7 SPDYC ZNF502 KHDC1 MMP14 L3MBTL4 PLEC ZBTB20 HOMER3 ISG20 SAMD8 ADAMTS2 TWSG1 SLC16A7 GPC3 TSPAN1 ACAP2 RAI2 TFPI2 SEC14L4 ISG15 FOSL2 BOP1 GDF15 ZNF528 KRT18 ARMCX2 ENTPD1 GABRB3 HNF4G KIAA0319 CMBL CDHR1 PRKCB BRINP1 BCL10 APOBEC3B BRINP2 PLPP5 KPNA4 PLXNB3 GBP1 CD274 LRTM3 TLL1 EPS8 PKP3 SH2B3 IRF5 STAP2 RHEBL1 TEK MSMP SP5 NBPF26 PTCHD1 PHYHD1 ECHDC2 SMAGP MAGEE1 FAM50B BMP2 KCNN3 OPN3 ERRFI1 EPCAM GPR39 NEDD9 IGFBP3 CCL20 TMEM221 ZC3H12A TXNIP CDCA4 CES4A SYN2 DTX3L KDR HIVEP2 PYGM TG PCK1 MKRN3 SPTBN5 MISP SERPINF1 PNCK TMEM145 IKZF1 NPPC CLMB KCNMA1 TPM4 RENBP MICU3 SNRPN PLAAT4 PRR16 MALT1 ZIC3 FGF9 CDH8 IRF6 IL1B HPCAL1 NKX3-1 TLL2 IKBKE UGDH TNFAIP2 GRAMD2B PTPRH KLF5 PHF21B CA9 SIM2 IDO1 SQOR FOXF2 LGR6 NUPR1 COL8A1 EYS HAPLN1 P3H2 PRIMA1 HES4 ESX1 CXCL3 GNG2 MEIOSIN KAZALD1 ABCA1 VNN1 P2RY6 PPARG NFATC2 FAM81A SCGN SLC25A43 CACNA2D2 GRID1 TMEM255B S100A4 PRB3 CSRP1 PARP10 ZNF37A C3AR1 AKR1E2 MAP3K7CL CPAMD8 STK17A IL33R ICAM1 REP15 ZNRF1 SLC25A16 EDA GABRQ SAMD4A EDA2R ARHGAP23 SAXO5 SNORC FAM181B NOTUM CTSB LRATD1 C11orf68 LNP1 LHX4 CXCL8 ZC3H12D DOCK10 WWOX PHLDA1 B3GNT3 ARHGAP24 TMEM45B ADAMTS8 SLC4A3 AK8 KIF26B MOB3C OSMR MPZL2 DOCK4 SLC5A3 ZNF875 FBXL6 CHST2 COA8 TCIM DPYD STING1 BCL6 HSPB9 CEBPB MOK ACP3 TFRC CHCHD1 AGR2 FGF5 HSPA1L GPR173 APOL3 PCDH1 SLC43A3 IFIT2 SYTL1 NIM1K EPHA8 COL14A1 ZNF185 ST8SIA1 HTR1D CBLN3 CRMP1 NOL3 MLH1 MAB21L3 ANXA7 MAFA PTN CALCRL CHST8 SCIN FOXA2 LTBP3 ARMCX3 KLHDC9 CLDN4 CYP24A1 RAB12 MYRF CD44 BTK ZNF334 MTMR11 SH3RF2 APBB2 ME3 SLC41A2 SGCD SEMA3G JADE2 ENTPD3 QSOX1 FAM177B HSPB8 FAM180A CRTAC1 NES BHLHE41 RGS4 PTPRR BCL2A1

Column: 41467_2025_59381_MOESM3_ESM.xlsx-sgCtrl_vs_sgASH1L_3-Unnamed_8
Genes (2211): PCED1B PRNP BOP1 ACOX2 F2RL1 BEST1 TMEM229B TMEM47 SLIT1 KIF1A NTRK2 RIPOR3 RALBP1 CRIP2 RAB11FIP4 STX1B SH3TC1 CHST6 SHC2 WARS1 PEAR1 TFF1 S100A3 VSTM5 TMEM132E NT5C1A PRIMA1 MAP7D3 OR8G5 PGM5 SLC5A3 CA12 PHEX PDGFD ASTN1 CIMIP5 SREBF1 LCN2 L1CAM ERFL BDKRB2 PID1 AUTS2 RUNX3 MTCL1 PCDH10 KCNK9 TIMP3 SLC16A2 SPATS2L TCEAL1 HES5 S100A13 ABHD8 CCRL2 PRICKLE1 DPP7 ZYX GAS2 ROR2 RLBP1 LRRC10B IL18 ACOT4 INHBB ESM1 NUDT11 MMP14 OCIAD2 CHST2 ZNF630 POU3F2 PCDH17 H3C3 NLGN3 SQOR DGAT1 GASK1A DENND2D LIF EMILIN3 GPRC5A RAB39B NAP1L3 C2CD2 MBP CD109 GCOM1 NEURL3 TRIM58 COL23A1 FUT9 VGF TFCP2 LYPD5 ESX1 TACC1 SLC5A5 POLR3G CDC42EP4 TSPAN7 FOXI3 LRRN3 HHIP ZNF808 MYH15 PTN IFI16 KCNQ1 NEFM MRPS35 DIRAS1 SORCS1 CUX2 ZNF875 TRPM2 TMEM45B RIN1 RCBTB2 HRH2 GLI2 ABCA1 TNFRSF14 SLITRK3 ZBTB16 PTPN6 ELF3 ACOD1 CD55 CDKN2B MPV17L CEP126 TENM4 NFKBIZ COTL1 ZNF185 DUSP6 CSAG1 CDH8 BCL10 P3H2 POU2F2 CYYR1 ARHGAP45 TAFA3 EPHA2 LPXN JAKMIP2 C10orf71 EGFLAM FHL1 IL7R NFATC2 SLC60A1 ME3 PCDHGC5 CD59 POU3F3 B3GAT1 SLIT3 PEX5L MARVELD1 CXCR5 SPMIP5 NMI KCNK3 TMC4 ATP13A3 GPER1 SLC25A37 P2RX7 NEIL2 FCRLB PARP14 MET CACNG4 CYP2E1 TXNIP PAK5 NQO1 CIART NCEH1 INHBE TRHDE ACSS2 ARHGAP42 SERINC5 S1PR3 P2RX5 RBP4 KRT37 GLIS1 MUC3A ARHGDIB EDIL3 GRIA4 DGAT2 MANSC4 PTGDR2 ALK BHLHE40 WNT9A GAL CCDC85B PDE4A PTPRR ITIH5 ESAM ZNF37A H2BC8 TESC UNC5B TMLHE CPA4 ACSL5 PARP11 CENPL COL25A1 SIK1 RAB5C TMEM100 PLIN2 CRABP2 TCEAL8 GUCY1A2 SCN4B SAMD10 CYP4F22 PSD4 FAM20A VSTM2B ALDH1L2 XDH LRRC7 ADGRE1 TSPAN5 ENTPD1 IGFBP3 ANKRD22 SLC25A22 RAB38 SEPTIN1 MPZL3 LURAP1L KIF26B FOXA2 KCNH2 CDX2 ZNF385D CD33 MYC ANO9 AMPD3 SLC47A1 ATOH8 PLCXD3 SOWAHD TMEM255A MGST1 OAF CXCL12 SDC2 GAP43 TEK PALM2AKAP2 CPPED1 C3 TNFRSF10C SOX7 BEX2 ANXA1 FCGR2B CLDN3 ITGA8 OSCAR OSR1 MAMLD1 CCDC141 PRKAG2 TMEM270 SSTR5 TGM2 NCALD COL17A1 PTPRN2 IL13RA2 NPY PPARG KCNK10 RAC2 BEST3 AMBN FOXF1 LMNA HPSE EMX2 PNPLA6 PYGB NLRC4 LGALS3 RASGRF1 HSF1 SMOX ZNF578 CYP4X1 BEX3 MIER2 SMAD3 DTX3L SP5 ITGA4 TMSB4X RUBCNL ST6GAL1 FSCN1 SLC45A1 ST6GALNAC3 CCL20 MLH1 APOL6 FAM162A MAFB WT1 ITGA2 ABHD4 PTGFRN H4C8 RORB TMSB15B ROS1 CCND2 SOSTDC1 SULT1A1 SLC25A48 RASSF8 ATP6V1E2 FN3K TRMT61A VSIG10L LHX8 CDC50B GPC3 SPTSSB ITK C3AR1 LIPH NFIX IGFBP5 GPR50 STAP2 TMSB10 PIK3R5 EPHA1 WASHC2A SLC26A8 DTX1 LRATD1 HECW2 DDIT3 SLC13A5 PLIN5 STK17A DNAH5 DNAH12 PKP3 POTEB3 RAB9B STC1 SYT17 CMPK2 PHYHIP TOX3 PIK3CA TCF24 ZFP69 MSN CDH12 OAS2 CGAS C6orf58 NPFFR2 TMEM156 PPP4R1 RTN4RL1 ELFN2 SHISA7 RAB6D ANXA10 GABRE TACSTD2 ALOXE3 KPNA7 SLC7A3 MGLL ERAP1 ECSIT BEX4 WNT7B RARG RHEBL1 ZNF595 HAS2 ABLIM3 LRRC4 TRIB3 NRCAM PLEKHH2 ADGRF4 LNP1 FRMD4B ERVMER34-1 CYP27B1 GPR173 IGF2 SERPINA1 ZNF441 AMDHD2 CHST15 BTNL8 MYO7A CD44 SLC35F5 CAV1 SMIM38 QTRT1 SCIN TMEM238 ABCF3 TMEM92 CAMK1G MAP3K7CL SERPINB1 COL5A2 ZNF544 TMEM200C ALDH1A1 LEPR NFE2 ID1 ICAM3 TXK FMN2 FGFBP1 ARID5B ANGPTL4 TREX2 ZNF160 ZNF83 MAPK11 MAP3K12 CPED1 AXL RAB12 MARCHF1 PPP4R4 SPOCK3 MEST CXCL8 RAB22A WNT4 CEMIP CCND1 IGSF1 IL32 HTR2C TMEM145 SBK3 CD86 PRSS36 APOL1 PGAP4 CEP70 SEMA7A CUL4A SCARA5 VWA7 KIFC3 ZNF532 IRS4 NEUROG2 TMC5 LIN7A GRIN1 PGR ADIRF ZNF790 LRP1 IFITM2 PSMG2 TRNP1 SLC22A31 KCNQ3 VSIR FBXO43 LIPG P4HTM NIPAL4 PLPPR1 NOD2 HSPA1A CCDC184 GBP5 IL20RB VASN PTGER4 VCL TMEM132A LGALS8 ANKLE1 UGDH SARDH KCNS3 SMTN SRPX NPTX1 KRT19 ADAMTSL4 SNX19 MALL PTGR1 NAPEPLD AREG HS3ST1 TNFAIP2 KLHDC9 HSPBAP1 MPP1 CFAP91 UTS2B CCIN SOX5 TM4SF19 MMRN2 HNMT ABCD1 ESPN ABHD12B MOB3C PPP2R2C MPRIP TNFRSF9 EPHB1 PM20D1 RLN2 FNDC3B IRF2 BMAL2 NPAS2 ADAMTS5 POLD4 NSG1 CLMB ATP6V0A4 GRPR LGR6 ARHGAP31 IL7 ZNF785 TNFRSF25 CALCB MFSD2B LRRK1 NETO1 MMP7 MAP4K4 IL37 OAS3 L3MBTL4 FAM163B SYTL4 POFUT4 GPR45 SULF2 PCDHGC3 TMC7 DLG5 DKK2 TGFB2 ZMAT4 ANGPTL2 ARMCX4 PRLR SNAI1 CDCA4 UHRF2 SLC7A8 PDE2A TSPAN11 NRG3 MYOF SLC27A5 GPR87 CLIP2 FCGBP SRC KCNS1 RNF112 TGFBR3L NAV3 NMUR1 NPW KHDC1 CNKSR2 GPR132 OPRD1 TAGLN3 HS3ST5 ARHGEF19 SORL1 FAM111A EEF1A2 BCAN PLP2 RAB27B TMEM31 LRRC4B ARHGAP6 GSTT2B GALNT9 SACK1A IL15RA ZNF141 HSPG2 EDA2R POGLUT2 TCIRG1 BDKRB1 PCDHB14 CD274 TRANK1 REP15 SMIM3 CCDC3 CHI3L2 CXCL6 ZNF827 FER1L6 RAET1L ADAMTSL1 ROM1 S100A6 MUC1 DCLK1 NUP62CL ITPKB ISG20 QRFPR XPOT OR2L2 TMEM178B ZNF813 EHF ARMCX6 ZNF493 NDRG1 RAI14 SERPIND1 SELENOP KCNA3 TNC SOX9 CCDC89 FOLH1 LAMB3 SERPINB5 ZNF334 TJP2 SPRY4 AMOT PAX8 MAML2 COL14A1 HKDC1 H2BC9 RHOD CLCA2 ANKS1B KIAA0319 ITPRIPL2 DGKG ZNF311 KCNK12 GRAMD2B NRXN2 IL22RA1 NRG2 RBP7 ZNF700 PNCK ZNF726 CD24 C1orf94 MYO10 MYL9 MAPK4 RINL CLDN14 FANK1 FCHO1 HTR6 PLXNB3 HLA-DPB1 CDH1 RHBDL2 SYNPO NXF3 MAGEB6 FERMT1 DNER ST6GALNAC5 CYP4V2 PCDHAC1 AIFM2 ACER3 PRCD ARRDC2 TGFA SLC16A4 FAAH2 BCAR3 KCNK2 IFIT3 WFDC3 SUSD3 CP APCDD1L ROBO4 PLAUR OR1F1 ALDH1A3 MSRA HHLA2 DIP2B ZNF469 SHISA4 FUT8 ADAM12 PLEK2 ZNF586 ZNF488 NEXMIF DDR2 RELN IRF5 NOS2 ARFRP1 SFN RAP1B SORBS2 MIX23 NCAM1 SPTBN5 WDR53 PCDH7 SH3BGRL APBA1 CLDN23 EBI3 SERPINB2 ZNF217 CCL26 SYNE3 HES7 OXGR1 EFNB1 CTDSPL OLIG1 IL1B MT2A PLSCR4 GADD45G SLC4A8 ADM5 TRIM31 MDGA2 LRAT ARSI SLPI SPP1 SLC8A1 AKR1E2 GRM4 DPYSL3 EPB41L4B PLD5 CBFA2T3 C10orf90 DDX4 GRIA3 SLC25A41 ADGRF1 PLA2R1 SPRED3 IL31RA EDEM1 KRT20 PLPPR5 FAT3 DGKA ZNF585B CAPN2 FABP5 RAB17 PIWIL2 CD6 PCSK5 PCDH19 MEGF6 FBN3 SDC4 WNK4 HOMER3 AR MAB21L1 EDARADD FLI1 ITGB4 SERPINF1 BIK S100A11 KIAA1217 IGFN1 PAMR1 DUSP4 CIDEC UNC80 PDLIM5 FOXF2 EEF1AKMT4 IMPA2 ZNF527 SCUBE3 TTC6 SLC22A1 TLL1 KCNB2 JAM2 CHST1 KCNN3 CTSB CTSS SGK1 H2BC7 ISM2 VSIG1 RNF39 DOCK2 KCNN2 AGR2 PDPN TTLL11 ITPRID2 PDZK1IP1 IGSF21 XYLT1 ARHGAP20 PLEKHA2 F11R ETS1 AGMAT BACE2 SQSTM1 LARGE1 TAPBP G0S2 MAGEH1 SVIL ETV4 ADRA1B SLITRK4 LPAR6 MYG1 SH2D4A SMIM10 ZC3H12D MAGEB17 RAET1E NPR2 RHBDL3 TNFRSF1B RNF24 ILDR2 BCL6 TFAP2C ARHGAP40 STX1A SLC38A5 GNPDA1 SALL1 SEH1L DNAAF3 TSPAN1 TNIP2 ADCYAP1R1 LINGO3 ABCA13 FSTL1 EN2 MSANTD3 TACC2 ANPEP SHANK2 EFNA1 PAPPA2 SLCO4A1 LGALS3BP SLFN5 CRYBG1 PNPLA4 PRSS3 EHBP1L1 CNTNAP3B PTH1R SPON1 LSAMP GATA2 FAM114A1 PLXNA4 APOBEC3G COL5A1 ARL9 BLACAT1 ZNF502 KCNK6 CCNA1 NEURL1 AHNAK PITX3 OLFM1 PCDHGC4 SYTL5 PCDH8 RUNDC3B MAGEB18 OAS1 ACTRT3 ASB9 FEV PTPRM MAFA KCNA4 NDRG2 TUT7 INCA1 GJA1 OSGIN1 ALOX15 CYTH4 SYTL3 FYB1 UBE2L6 RP1 CDH20 RASGRF2 ERCC5 SFXN3 MASP1 SYT7 TLR3 MRAP2 IRF2BPL ARMCX3 DUSP5 NTRK3 FIBIN PTPRH CAMK2G LUZP2 TLR4 CHMP1B NKAIN1 ACMSD ASPH BARHL2 GALNT6 PPP2R2B CDHR1 APC2 GCNT2 DUOXA1 ITGA2B FOXL1 SERPINB8 PTPN2 MAB21L3 PTPN5 LPIN1 ETV1 NHSL2 NLRP3 ITM2A HOXC12 PRPH2 ARTN NOL3 SHROOM2 SERTAD4 CDH23 KCNF1 CSMD2 TMEM45A MX1 EYA2 ABCB1 ATF5 POPDC3 NTSR1 TNS4 ANXA3 APOD FBXL6 PRDM8 PCDHA5 CCDC177 ID4 RBFOX3 SLCO1B3 SSUH2 HR TNS1 ADD2 ARHGAP24 HUNK SMIM31 ZC3H12B YES1 HIVEP2 B3GALT5 GABRQ PLAC1 FOSL1 CYP24A1 ESRRB GNAI2 FMN1 NCK1 PDZD4 TLR2 ENPP2 PPP1R3G DRAP1 PSMD5 CYP27C1 ZNF256 REN CCL28 CD70 SNRPN ACTL6A PARP12 IFI44 GSKIP PTGER1 TPK1 TMPRSS15 PATE2 TNFRSF18 CACNA1G IKBKE ZSWIM4 ZNF33A SLC24A4 IFI35 WNT3A MMP1 B3GNT7 CAMK2N1 COL13A1 PCDH12 HSPB8 TUBA4A NSUN7 SLC6A1 MYO7B IRS2 MTUS2 ZC3H12C IRF7 ADPRH GLB1L3 ESRP1 TSPAN8 KCNMA1 S100A9 SYTL2 PLCE1 SCRT1 BMP7 PCDHA4 GPSM3 MB21D2 EFNA4 FAM167B ITGA6 PCSK9 DLX5 SH3BGRL3 SOCS3 NOX5 EYS MEI1 ESYT3 WNT10B CDA TMEM225B C6orf132 DMRTA1 FGD3 MLKL TMEM40 COL4A4 EGR1 LPAR1 HAND2 SELL MYLK GBP1 SHC1 DSTN CRLF1 MYL12A MCTP1 OPN3 SLC15A1 B3GALT1 LRATD2 ADM HOXC11 ADGRE5 ARMCX2 SLC12A5 AKR1C3 HPGD ADAMTS20 CATSPER1 SIRPB2 GBP3 CACNA1S MYRF NPTX2 PSMB10 THSD4 ARRDC3 LAMP3 RXRG ABCA5 HSD3B7 PRR15 PAX1 KIAA0040 PSORS1C1 DISP2 MAFF MMRN1 NIM1K PLIN4 ST3GAL1 TNNT1 SPHK1 ADORA1 CHODL MAP7D2 BCL9L TNIP1 BRINP1 CSKMT TGFB3 MYO9B C6orf118 GPR19 TOR4A DENND2A ASS1 WDR25 LDLRAD2 FGF9 GNG2 HEPH BCL2A1 FAM180A EMP1 IRAK2 FBXL16 COA8 KCNA2 DCUN1D1 PRAG1 CITED1 ANKFN1 HS6ST2 C1QTNF1 CCN2 GALNT4 ASB2 PDE3A SGCD ZNF239 HMSD RHOF HPCAL1 HRH1 SAMD9L BHLHE41 ARHGEF5 MCF2L2 DDN NBPF26 NALF2 CASP4 SHC3 ZNF91 DAB2 ANXA7 NPR3 TCN1 DLGAP4 LINGO2 APBB2 STING1 GAS1 CACNA2D2 ADTRP CD320 EMILIN2 PCDHAC2 PPEF1 MUC13 UNC5D ICAM1 TFEC PINLYP FABP4 MRPL47 FAM111B TBXAS1 NTRK1 HAVCR2 RPS24 DEPP1 TNFRSF12A NOG SIM2 PRAC1 MYOM3 TMEM154 FAM107A PGCKA1 CSAG3 ANO4 AFF2 SLC12A8 FAM43B ARL14 BEX1 FCGR2A FOSB ZCCHC24 PHYHD1 CREB3L3 CADM1 TSPEAR GALNT14 PCDHB5 INAVA CGREF1 JAG1 SIDT1 SCNN1A RNMT LHX4 PARP9 CDHR2 CCDC50 PRRG4 B4GALT6 GABRB3 IKZF3 MYCN HOXB13 UNC5A SCN2B CD151 CNKSR1 FEZF1 THNSL2 AMPH IGFBP6 SLC39A1 TP53I3 CACNA2D3 H2AC6 NRBF2 PTK2B TCP11 CAPN9 RGMA KRT81 MMP15 TCAF2 MYOM1 NAALAD2 IL17RE GJB2 ZCCHC12 MAGEA12 TNFSF12 BAG3 CLSTN2 PTF1A ITPR3 GDF15 DRAM1 GRAMD1B HNF4G KRT38 GJB3 GDF6 TRIM7 KAZN SH2D3A ITGA5 SPIRE1 TBX15 SYT13 STYK1 TM4SF1 TNFRSF10A ADAMTS3 CALY KCNJ3 APOL3 TNFRSF1A USP14 POPDC2 IRF6 NKX2-4 MAL2 MAGEA3 IER3 STXBP5 NFKBIA GDNF HMX1 PALMD DPP4 ABCA4 BTC IKZF1 EMX1 PAX9 MNMIP1 PLPPR4 ABCA10 CARNS1 ACTN1 MXRA8 GSC SNORC ADO FOXO6 PI3 CLDN4 RASL11A TPBG SPRED2 DDX60L SPSB4 CHRDL1 GRID1 MTMR11 ALX4 USHBP1 TXNRD1 ZNF331 PAQR5 UBE2QL1 SCARA3 TUBAL3 TGIF1 GABRB2 PRDM16 CXCL2 SYNDIG1 RGS7BP KCNN4 CREG2 TBL1XR1 NLRP11 NEGR1 PCBP3 SIRPB1 TMEM130 AFAP1 SPATA12 FERMT2 IGFBP2 CARD6 PLA1A KYNU CEBPD RADX IQCJ-SCHIP1 CCL24 TCEA3 SYCE1L APBB1IP SLC3A2 S100A16 KLHL4 CRTAC1 SOX3 MVP VEPH1 CRYGS HK2 IFIH1 SEC24C LMTK1 NDP HSH2D GPRASP2 SPINT1 EPM2AIP1 ITGA10 SEMA6D EPHA8 SYTL1 ZIC1 PRRX2 TFRC SEMA4B SOX8 NHLRC1 MPPED1 COL1A2 LAT2 S100P NRROS GBE1 VAPA NFKB1 AK5 NFIB CACNA1C SCNN1B LCP1 ADM2 FAM81A PRRT4 CBR3 FANCF TRAF3 ECM1 FOXB1 OR8A1 SHISA3 CMBL SPDEF TRIM22 TTLL6 SLC49A3 ZC3H12A TRIM47 CTHRC1 ADAM15 ATP6V0D2 CCDC73 NWD1 SMIM10L2B DOCK10 HMGA1 TPM4 TDRP JADE2 NTNG2 ARX RIN2 HSPA1L MST1R MEGF11 CXCL3 GNAQ NIBAN2 LMO3 UTF1 DLX3 DLL1 TMEM171 TPPP PXN FGD5 ARPP21 MGMT SORBS1 JPH2 MLH3 GALNTL6 CCDC80 RCN3 RHOJ ACVR2A KIAA1549L IL17RC NRK LINGO1 CTSC LRRC15 OR2W3 SYT9 CES4A MYADM ZNF793 NT5C2 F8A1 KCNH8 KRT32 PHLDA1 GNG4 STXBP6 CENPVL3 THSD7A NXN TTN BARX2 EPHB6 PDX1 TFPI2 ANTXR2 AOX1 RFLNA DAP ZG16B MPZL2 C6orf141 CA9 ARHGEF35 ADRB2 GGN PKIA MSMP PDZRN3 MMP24 TRIM38 PTGES CD101 ASB12 FTH1 FADS2 P4HA1 GSPT2 ZNF528 GAS7 VAX1 GBP2 MATN4 HOXC8 ZNF423 SPRED1 SYT12 FXYD6 FRMPD3 TNK1 SCEL B3GNT5 PSME2 ACSM3 ARHGEF28 LRMDA GRB7 SCN5A CDH11 HAGHL CALB1 PLAAT4 SNAP25 CXCL1 RASL10B SLC35A2 TWSG1 KCNT2 SH2B3 ENTREP2 EVA1C SCNN1G NPEPL1 NALCN YY2 PDLIM4 DCLK3 NANOS1 COL21A1 ENTPD3 SLC43A3 ARHGAP23 NUPR1 FGFR3 FAM24B CHP2 ALDOC FBXO27 KAZALD1 H2AC8 ZNRF1 SDC1 C8orf88 GPRC5C HLA-DQA1 CLEC2B CLCN1 C11orf68 MYO1E PDE1B CHRNB4 CLMP PDE1C OASL PLEC AMIGO2 RENBP EREG CLCN4 TBC1D30 INF2 ZNF486 SAA1 HHLA1 AHNAK2 ATP8B3 DHRS3 ITPR1 PLPP7 DDX60 CTNNA3 RCOR1 GPR3 SDK2 SOX21 ADAM19 SLC25A21 S100A4 LAD1 SLC35D2 CPA6 UBA7 HSD17B2 CNTFR SIGLEC15 EDNRB LPAR5 CGNL1 DLX2 PAX2 CACNA1A FAM20C ARAP3 GPR146 CAPN6 CFAP221 ZSCAN18 GRID2 RPH3AL CIMAP1B DACH2 PRTFDC1 FABP6 TWF2 OSMR APOBEC3B SYT2 EPCAM VEGFC GMIP TWIST2 KCTD14 TBC1D8 AHSG LRRC56 WNT2 MLPH CHST8 SEC14L4 PHC2 ALCAM CEACAM1 GAS2L1 NKD1 SMIM43 PKP1 HOXD13 CA8 CSF2 ABI3BP SLC9D1 SAMD4A SLC35F3 CELSR2 TMEM158 NELL2 C5 HSPA6 SPOCD1 PRELID3A HAPLN2 TFPI PEG10 PTPRU SEMA4D UGT2B4 CHCHD1 SLC19A3 ANK3 CAPN5 C5orf46 KLF4 PRRX1 CPNE7 KLHL35 CBLN3 EGR2 EVA1A KCNAB2 BANK1 SAMD5 PPP1R18 LMX1B CLCF1 SLC22A4 CEND1 ZIK1 BNIP3 ABCB4 ZFPM2 AIFM3 NPIPB2 MAGEL2 KNDC1 GEM ADGRB1 SACK1H HOGA1 FCRLA ADAMTS2 GLIPR1 AQP8 DPYD RGS4 CTNND2 CLIC2 SDK1 SLC35E4 TMEM179 NKX2-3 ITGA3 ARSJ BMP3 NAALADL2 CDYL2 ALDH2 LYNX1 STEAP1 PROC RFPL2 KCNB1 ZIC3 TICAM1 ANXA11 PRB3 ERRFI1 ADGRE2 TFR2 CA6 CCNYL1 EFHD1 WWTR1 LOXL2 AMN ZNF681 ATP10B PCSK1 GPR158 NMRAL1 TNR CNTNAP3 C2CD4C ZNF860 CCDC102B POU2F3 ZNF610 PLEKHN1 KRT75 ZBTB7C DMRT3 SEMA3F SH3RF2 PDGFA SOWAHC S100A14 NGFR REEP3 HCN4 KRT8 SLC6A17 ZNF665 PGBD5 KRT15 ABCC3 SLC10A4 MBNL1 CLIC3 CACNA1B INSYN2B TUBB3 SHFL SAMD9 RDH10 PTK6 ZNF365 RASA3 NRIP1 ARHGAP28 SEPTIN3 AOPEP VAV1 LGALS1 IL33 HCN2 SMIM24 TNFRSF19 NECAB2 PARP3 MBNL3 BOK HENMT1 PECAM1 SCN8A HAND1 TMBIM1 CCDC149 NUDT22 TFCP2L1 DAAM2 STK38L LAYN TUBB8 PSMB8 FLT3 CLVS2 CCN4 SFRP1 NAGS PCDHGB7 DOCK5 ID2 LANCL3 TRIM25 FOSL2 IGFBPL1 GIMAP2 GLIS3 LDHC LDLR HCLS1 MAGEA11 DHRS9 SLC6A11 ZNF420 PCDHA12 TMPRSS13 SPSB1 CTSH LPIN2 ARHGAP25 SLC35F2 DAB1 SLC25A45 IQCJ MILR1 ARHGAP29 DSEL FOXA1 HNF1B ITGA9 LPAR2 IQANK1 GPR78 EXPH5 CAMK2N2 IL20RA CNNM1 HRCT1 SYN2 RYR2 PLAAT1 TOMM34 FMNL1 C17orf67 SGMS1 NOS3 LRRN2 C1orf216 AFAP1L2 DRAXIN BTN3A3 TMEM37 DIO3 NAV2 MMP2 TLR6 ADRA2C RBM47 ADAMTS1 VNN1 NPNT SLC52A3 FAR2 PPP1R14B DNAH2 SRPX2 GFRA1 STPG4 TMEM200B SSTR1 SH3TC2 TMC1 LYRM9 SLC16A14 PCYT1B PDE1A RASSF6 HDAC9 ETV5 EPS8L2 FAM131B GLRX ADCY7 GPM6A ANXA2 BCL11B MMP17 ZNF229 PTPRE SYK AFG3L2 TPD52L2 ITGBL1 IGSF9 BCL2L2 STK32A ANKRD63 TRIM15 ONECUT3 ECHDC2 GABBR2 SOCS1 SEMA5B KRT18 CHMP4C PNMA6A SALL3 ZNF671 GABRG3 B3GALNT1 ADAMTS8 TMEM184A PHLDA2 LYPD3 FZD4 ISG15 ANXA2R MIMS1 CCL2 C13orf46 CASP1 ARRDC4 MMP13 RRAS TMEM221 TNFSF9 IRS1 CEBPB IDO1 ANGPTL6 FAM181B GNAO1 MISP GK SMAGP BHLHA15 GPR39 TNS2 AFF3 BIRC3 CCNJL LMO1 CAMK2B CDH3 RAI2 SLC25A43 KLF5 JUNB CDH6 RAP1GAP2 EFHD2 EPOR CYB5R2 CDH4 KISS1R TNFAIP6 HTR7 GSAP PARP10 CNTNAP2 FAM177B CFAP77 NECTIN1 SYNJ2 MDFI LAMA4 IRX6 TNFSF13 ACVR1C ENPP5 ZNF467 ALDH3B1 TMT1B IFIT2 HMGCLL1 SCGN CA14 CRMP1 BMERB1 IL33R ATP4A FGF1 BTNL9 RUNX1 PPL SYT3 FRMD3 SP100 NPY5R TRPC4 ANKRD12 CD1D UGT3A2 JAKMIP3 VDAC2 PLEKHG5 PC TNS3 IFITM3 OPLAH FGF17 MGP ACP7 F3 F8A3 SH2D1B ZNF597 IGFBP4 MAGEC2 SLC9A9 SDR16C5 FAM174B FBXO32 TMSB15A HAS3 ARC TNFRSF21 ARID3C EGR3 CCN1 BEX5 CHST4 RFLNB RDH5 OTX2 ACP3 ZNF536 TIMP4 SHC4 CDCP1 ZMIZ1 GSDMD HAPLN1 CPAMD8 FKBP11 SPARC PLEKHA6 TMEM140 COL8A1 MKRN3 KRT80 LY96 GAREM1 FBXO6 EVPL TMEM255B TMEM35A PTGIS KDR PRDM13 PCDHA13 IER2 RFFL TMEM229A KRT86 LYSMD2 LTBP3 PLAU CD9 CLDN7 NRP1 GLS2 HOPX RIOX1 HYLS1 SHANK1 PTCHD1 MDGA1 PDGFRB PRR16 LITAF C1orf116 PDE7B ELMOD1 EBF3 LAMC2 DSC2 ZNF600 NAPG AMER2 KRT7 CNTN1 MOK PCDH15 C1S SLC16A3 NES IRX4 GPAT3 DKK1 PSMD2 PER3 RAB20 CSF3 FAM110C CPZ WNT7A CSRP1 FGF23 AMACR MAGEE1 INSM1 BRINP2 HLA-DRA GRIP2 MEIOSIN MYT1 SLC22A3 ILDR1 NCF2 CYRIA BCL2L1 MIPOL1 MUC2 SGPP2 SPNS2 DCBLD2 ARSD TRABD2A ADK EDA TG S100A2 SYT14 PCDH1 CTSZ SLC9A2 LRP10 PPARGC1A KCNIP3 KCND3 SPAG4 PRKCB PTCH1 JMJD1C RGS7 ZNF846 ETV6 VSTM4 VNN2 PSMB9 PCDHB2 LDB2 TPBGL ADGRG1 PLK5 COL4A3 DTX4 LFNG ZNF558 SLC8A3 TSPAN2 B3GNT3 SLCO2A1 GCNT3 CCDC9B NUDT7 DPY19L2 LTBR
